Source: Rummagene, which extracts columns of genes from supplementary tables. Genes are given as human symbols even where the study used another organism, and not in the table's order.

Genes (23): ALKBH5 CBLL1 ELAVL1 FMR1 FTO HNRNPA2B1 HNRNPC IGF2BP1 IGF2BP2 IGF2BP3 LRPPRC METTL14 METTL3 RBM15 RBM15B VIRMA WTAP YTHDC1 YTHDC2 YTHDF1 YTHDF2 YTHDF3 ZC3H13
Column: Table_1.xlsx-Table_S1-Supplementary_Table_S1_Gene_sets_for_ssGSEA_Analysis
Caption: Atlas (CGGA, http://www.cgga.org.cn/) websites. A summary description of included scRNA-seq datasets is provided in **Supplementary Table S2**  Click here for additional data file

Genes (73): ACVRL1 ADGRA2 ANGPT1 ANGPT2 BMPER CCBE1 CCND2 CD34 CDC42 CIB1 CRIPTO E2F7 E2F8 EDN1 EFNB2 EGR3 EPHB4 ESM1 FGF18 FGF2 FGFR1 FLT1 FLT4 FN1 FOXC2 GPLD1 GREM1 HEY1 ID1 ITGA5 ITGAV ITGB1 JAG1 JAG2 JMJD6 KDR LOXL2 MAPK14 MMP14 NOTCH1 NR4A1 NRARP NRP1 OTULIN PARVA PDGFA PDGFRB PGF PIK3CA PIK3R1 PTGS2 PTK2 PTK2B RAMP2 RNF213 ROBO1 RSPO3 SEMA5A SHC1 SOX18 SPP1 SRF SRPX2 STC1 TAL1 TEK TNFAIP6 TYMP VAV2 VCAN VEGFA VEGFC VEGFD
Column: Table_1.xlsx-Table_S1-Unnamed_1
Caption: Atlas (CGGA, http://www.cgga.org.cn/) websites. A summary description of included scRNA-seq datasets is provided in **Supplementary Table S2**  Click here for additional data file

Genes (65): AEN AIFM1 APAF1 ATF4 ATM BAK1 BBC3 BCAP31 BCL10 BCL2L11 BID BMF BOK BRCA2 CASP2 CASP4 CASP9 CDIP1 CIDEB COA8 CRADD DAB2IP DAPK3 DDIT3 DDIT4 DEDD2 DNM1L DYRK2 E2F2 EP300 G0S2 GSN IFI16 INHBA KRT8 LGALS9 MLLT11 MOAP1 NFATC4 NUPR1 P2RX7 PHLDA3 PMAIP1 POLB PPP1R13B PPP2R1B PPP2R5C PYCARD RIPK3 SHISA5 SIVA1 SKIL SNW1 SORT1 STK3 STK4 TIMP3 TMEM109 TNFRSF12A TNFRSF1A TNFRSF1B TNFRSF21 TP53BP2 USP28 WWOX
Column: Table_1.xlsx-Table_S1-Unnamed_2
Caption: Atlas (CGGA, http://www.cgga.org.cn/) websites. A summary description of included scRNA-seq datasets is provided in **Supplementary Table S2**  Click here for additional data file

Genes (137): AKIRIN2 ANLN ANP32E APEX2 ASF1B ATAD2 AURKA BORA BRIP1 CASP8AP2 CBX5 CCNA2 CCNB2 CCND1 CCNE1 CCNE2 CCNF CDC25A CDC25B CDC25C CDC45 CDC6 CDCA2 CDCA3 CDCA5 CDCA7L CDCA8 CENPA CENPE CENPM CENPW CHAF1A CHAF1B CKAP2L CKAP5 CKS1B CKS2 CLSPN DEPDC1B DHFR DLGAP5 DSCC1 DSN1 DTL DTYMK E2F5 ECT2 ENOSF1 EXO1 FANCI FEN1 GAS2L3 GCLM GINS2 GRPEL1 GTSE1 H1-0 H2AX H4C3 HELLS HJURP HMGB3 HMMR INTS8 KIF11 KIF22 KIF23 KIF2C KIF5B KIFC1 KPNA2 LBR LYAR MCM4 MCM5 MCM6 MCM7 MKI67 MND1 MRPS18B MZT1 NASP NCAPD2 NDC80 NEK2 NUCKS1 NUF2 NUP37 NUSAP1 ORC6 PBK PCNA PIF1 POLA1 POLA2 POLD3 PRC1 PRIM1 PRR11 PSRC1 PTTG1 RAD21 RAD51AP1 RAN RANGAP1 RFC2 RFC3 RFC4 RFC5 RPA2 RRM1 RRM2 SACK1D SAP30 SHCBP1 SLBP SMC4 SRSF3 TACC3 TIPIN TMPO TOP2A TROAP TTK TUBB TUBB4B TUBG1 TYMS UBE2T UBR7 UHRF1 UNG USP1 VRK1 WDR76 ZWILCH ZWINT
Column: Table_1.xlsx-Table_S1-Unnamed_3
Caption: Atlas (CGGA, http://www.cgga.org.cn/) websites. A summary description of included scRNA-seq datasets is provided in **Supplementary Table S2**  Click here for additional data file

Genes (201): ABL1 ACVR1 ADA AGT AKT1 ANXA1 ARX ATG5 ATOH1 ATP11C ATP2B2 ATP7A AXL BATF BCL11B BCL2 BCL3 BLOC1S6 BMP10 BMP2 BMP6 BRAF CASP8 CAV3 CCL19 CCNB1 CD86 CDC42 CDH2 CDK1 CDON CEBPA CEBPB CLIC5 CREB1 CSF1 CSF1R CSF2 CYP26B1 DCSTAMP DLL4 DRD1 EDN3 EDNRB EMX1 EOMES EP300 EPHA2 ERBB4 ERCC2 FADD FAM20C FGF8 FGFR1 FGFR2 FLT3LG FOXA1 FOXC2 FOXP1 GATA1 GATA4 GATA6 GDF7 GDNF GDPD5 GNAS GSX2 HDAC2 HEY2 HHEX HIF1A HMGB1 HOXA5 IGF1 IL11 IL12B IL15 IL2 IL20 IL23A IL23R IL31RA IL4R ILK INSM1 IRF4 JAG2 JUN JUNB KDM1A KDM6B KIT KITLG LAMB2 LEF1 LEP LGALS1 LGALS9 LHFPL5 LHX1 LIF LMNA LYN MAML1 MAP2K1 MAPK14 MAPK3 MCOLN3 MEF2A MEF2C MESP1 MMP14 MTOR MYF5 MYF6 MYH9 MYLK3 MYO7A MYOD1 MYOG NCKAP1L NFATC2 NFIB NHERF1 NKAP NKX2-1 NKX2-3 NRG1 NRP1 NTRK1 NTRK2 OCSTAMP OVOL2 PAFAH1B1 PAX2 PDZD7 PF4 PITX2 PLS3 POU4F3 PPARG PRDM1 PROM1 PROX1 PSEN1 PTGER4 PTN PTPN11 PTPRZ1 RAC1 RAG1 RB1 RELB RUNX1 RUNX2 RXRA SAV1 SCRIB SEC24B SEMA4A SEMA7A SHOX2 SLC4A7 SLITRK6 SMAD4 SNAI1 SOD1 SOX10 SOX11 SOX4 SOX6 SP3 SPI1 SRF STAT5B STK11 STRC SYK TAL1 TENM4 TGFB2 TGFBR2 THRA TMC1 TMEM100 TNFSF11 TNFSF9 TP63 TRAF6 TSC1 TSPAN2 VEGFA WDPCP WNT11 WNT5B WNT7A WNT8A WT1 ZAP70 ZBTB1 ZEB2
Column: Table_1.xlsx-Table_S1-Unnamed_4
Caption: Atlas (CGGA, http://www.cgga.org.cn/) websites. A summary description of included scRNA-seq datasets is provided in **Supplementary Table S2**  Click here for additional data file

Genes (110): ABRAXAS1 ARID3A ATM ATR AURKA BABAM1 BABAM2 BAX BCL2L2 BLM BRCA1 BRCA2 BRCC3 BTG2 CARM1 CASP2 CCNA2 CCNB1 CCND1 CDC25C CDK1 CDK2 CDK5RAP3 CDKN1A CDKN1B CHEK1 CHEK2 CNOT1 CNOT10 CNOT11 CNOT12 CNOT2 CNOT3 CNOT4 CNOT6 CNOT6L CNOT7 CNOT8 CNOT9 CPAP CRADD DNAJA1 DTL E2F1 E2F4 E2F7 FANCI FOXM1 FOXN3 FOXO4 GADD45A GML GTSE1 HIC1 HIPK2 HMGA2 ING4 KAT5 MAD2L2 MDM2 MDM4 MRE11 MUC1 NBN NEK11 NPM1 PCBP4 PCNA PIDD1 PLAGL1 PLK2 PLK3 PMAIP1 PML PPP2R5C PRKDC PRMT1 PSMD14 PSME4 RAD9A RBBP6 RBL2 RBM38 RGCC RNF168 RPA2 RPS27A RPS3 RPS6KA6 SFN SOX4 SP100 SPIDR SYF2 TAOK3 TFAP4 TFDP1 TFDP2 TP53 TP63 TP73 TRIAP1 UBA52 UBB UBC UBE2N UIMC1 USP1 XPC ZNF385A
Column: Table_1.xlsx-Table_S1-Unnamed_5
Caption: Atlas (CGGA, http://www.cgga.org.cn/) websites. A summary description of included scRNA-seq datasets is provided in **Supplementary Table S2**  Click here for additional data file

Genes (119): ALKBH2 ALKBH3 APEX1 ATM ATR BLM BRCA1 BRCA2 BRIP1 CCNH CCNO CDK7 CETN2 DDB1 DDB2 ERCC1 ERCC2 ERCC3 ERCC4 ERCC8 EXO1 FANCA FANCB FANCC FANCD2 FANCE FANCF FANCG FANCL FANCM FEN1 GTF2H1 GTF2H3 GTF2H4 GTF2H5 H2AX HMGB1 HMGB2 LIG1 LIG3 LIG4 MAD2L2 MBD4 MGMT MNAT1 MPG MRE11 MUTYH NBN NTHL1 OGG1 PALB2 PARP1 PCNA POLA1 POLB POLD1 POLD2 POLD3 POLD4 POLE POLE2 POLH POLI POLK POLL POLN POLR2C POLR2D POLR2E POLR2F POLR2G POLR2H POLR2I POLR2J POLR2K PRKDC RAD23B RAD50 RAD51AP1 RAD51B RAD51C RAD51D RAD52 REV1 REV3L RFC1 RFC2 RFC3 RFC4 RFC5 RIF1 RPA1 RPA2 RPA3 RPS27A RRM2B SIRT1 SMUG1 SSRP1 TDG TDP1 TOP3A TP53 TP53BP1 UBA52 UBE2N UBE2V2 WRN WRNIP1 XAB2 XPA XPC XRCC1 XRCC2 XRCC3 XRCC4 XRCC5 XRCC6
Column: Table_1.xlsx-Table_S1-Unnamed_6
Caption: Atlas (CGGA, http://www.cgga.org.cn/) websites. A summary description of included scRNA-seq datasets is provided in **Supplementary Table S2**  Click here for additional data file

Genes (90): ACTA2 ANLN BGN BRCA1 CAMK2N1 CCN2 CD44 CDH11 CDH2 CENPA COL1A1 COL1A2 COL3A1 COL4A1 COL5A2 COL6A2 CTSB CXCL6 DAB2 DCK DDR2 ECM1 EFNA1 ENC1 ENOPH1 EPB41L5 ERG FAP FBLN2 FBLN5 FBN1 FGF8 FN1 FOXC2 FSTL1 GAS1 GSC HAS2 HEY1 HEY2 HIF1A HMMR HTRA1 IGFBP4 ITGAV LEF1 LOXL2 LUM MCM3 MCM7 MKI67 MMP1 MMP14 MMP2 MYL9 NR2F1 NT5E ODC1 OLFM1 ORC6 PCOLCE PDGFRA PLAUR PLK4 POSTN PPIC PRRX1 PTX3 RBL1 RGS4 S100A4 SDC1 SDCBP SERPINH1 SNAI1 SPOCK1 TAGLN TGFBR1 TGFBR3 TIMP1 TMEM100 TNC TUBA1A TUBB3 TWIST1 VCAN VIM WNT16 WNT2 WNT5A
Column: Table_1.xlsx-Table_S1-Unnamed_7
Caption: Atlas (CGGA, http://www.cgga.org.cn/) websites. A summary description of included scRNA-seq datasets is provided in **Supplementary Table S2**  Click here for additional data file

Genes (83): ADM ADORA2B AK4 AKAP12 ALDOC ANG ANGPTL4 ATF3 BHLHE40 BNIP3 BNIP3L CA12 CA9 CAV1 CCNG2 CITED2 CXCR4 DDIT4 DUSP1 EFNA1 EGLN1 EGLN3 ENO2 ERO1A F3 FAM162A FOS GYS1 HIF1A HILPDA HK1 HK2 HMOX1 IGFBP3 IL6 JMJD6 JUN KDM3A KLF6 KLF7 KLHL24 LDHA LOX MAFF MIF MXI1 NDRG1 NFIL3 NR3C1 P4HA1 P4HA2 PAM PDGFB PDK1 PFKFB3 PFKFB4 PFKP PGF PGK1 PGM1 PLAUR PLIN2 PLOD2 PPFIA4 PPP1R3C RNASE4 SAP30 SAT1 SERPINE1 SLC2A1 SLC2A3 SPAG4 STBD1 STC1 STC2 TGFBI TMEM45A TPI1 TXNIP VEGFA VLDLR ZNF292 ZNF395
Column: Table_1.xlsx-Table_S1-Unnamed_8
Caption: Atlas (CGGA, http://www.cgga.org.cn/) websites. A summary description of included scRNA-seq datasets is provided in **Supplementary Table S2**  Click here for additional data file

Genes (112): ACOD1 ACSL1 ATP2B1 B4GALT1 BMP2 BTG2 CCL18 CCL2 CCL20 CCL23 CCL3 CCL4 CCL5 CCL7 CCL8 CCR2 CCR7 CCRL2 CD44 CD55 CD6 CD80 CEBPB CSF1 CSF3 CXCL1 CXCL10 CXCL11 CXCL2 CXCL3 CXCL6 CXCL8 DENND5A DRAM1 EDN1 EREG F12 F3 FCER1G FFAR2 FOSL1 FSCN1 FUT4 G0S2 GCH1 GPC3 HIPK2 ICAM1 ICOSLG IER3 IL12B IL18 IL1A IL1B IL1R1 IL23A IL6 IRAK2 ITGB8 JAG1 KDM6B KIF1B KLKB1 LIF LITAF MAFF MAP2K3 MARCKS NAMPT NFKB1 NFKB2 NFKBIA NINJ1 OLR1 OSM OSMR PLAUR PLPP3 PPP1R15A PTGS2 PTX3 RASGRP1 REL RELA RELB RGS16 RIPK2 RNF144B S100A8 SDC4 SERPINB2 SERPINE1 SLC1A2 SLC28A2 SNN SPHK1 STAT5A THBS1 TLR2 TLR7 TNF TNFAIP2 TNFRSF9 TNFSF4 TNFSF9 TNIP1 TNIP2 TRIP10 TSLP VCAM1 WNT5A ZC3H12A
Column: Table_1.xlsx-Table_S1-Unnamed_9
Caption: Atlas (CGGA, http://www.cgga.org.cn/) websites. A summary description of included scRNA-seq datasets is provided in **Supplementary Table S2**  Click here for additional data file

Genes (97): ADAM12 AEBP1 AKR1B1 AMD1 ASPN ATP5PB BAG1 BGN C1QB CALD1 CAPG CBX1 CCN1 CCNE1 CDH11 CEMIP CKS1B CKS2 CLEC4A COL10A1 COL11A1 COL1A1 COL1A2 COL3A1 COL5A1 COL5A2 COL6A2 COL6A3 COMP COPZ2 CRISPLD2 CSE1L CTSK DAB2 DDX5 EDNRA FAP FBN1 FN1 GNAS GREM1 H2AZ1 HEY1 HMGB2 HNRNPDL HNRNPM HNRNPU HSD17B4 IFI30 INHBA ITGBL1 LAMB1 LAMC1 LGALS1 LOX LOXL2 LRRC15 LRRC17 LUM MFAP5 MMP11 MMP2 MXRA5 NDUFB7 NID2 NOX4 NUAK1 OLFML2B PDGFRB PLAU PNN POSTN PPIC PROS1 PRRX1 PSMA2 PSMB4 RALY RGS4 RRAS2 SEPHS2 SLC25A5 SNAI2 SPOCK1 TGFBI THBS2 THY1 TMEM158 TNFAIP6 TP53I3 TUBB TUBB6 TXNDC9 UBE2V2 VCAN WWTR1 YBX1
Column: Table_1.xlsx-Table_S1-Unnamed_10
Caption: Atlas (CGGA, http://www.cgga.org.cn/) websites. A summary description of included scRNA-seq datasets is provided in **Supplementary Table S2**  Click here for additional data file

Genes (166): ACKR3 AFP AGR2 AKT1 ALDH1A1 ANGPTL4 ANXA1 ANXA2 AQP5 ATF3 AURKA AXL B2M BMI1 BMP2 BRAF BSG CA9 CCDC88A CCN1 CCN2 CCND1 CCR7 CD24 CD274 CD44 CDCP1 CDH17 CDH2 CEACAM1 CEACAM5 CLIC1 CRP CTNND1 CTSB CTSK CTSL CTTN CXCL12 CXCL2 CXCL8 CXCR2 DDR2 EGF EGFR EGR1 EPAS1 EPCAM ERBB2 ERBB3 ESR1 ESR2 EZH2 EZR F2RL1 FGFR1 FLOT2 FLT1 FLT4 FN1 FOXC2 FOXM1 GLI1 HGF HIF1A HMGA1 HMGA2 HPSE ID1 IDO1 IGF1R IGF2BP3 IL6 ITGA3 ITGA5 ITGA6 ITGAV ITGB1 ITGB3 JAG1 KDR KRAS KRT19 L1CAM LAMC2 LASP1 LGALS3 LOX LOXL2 MACC1 MCAM MDM2 MET MIF MKI67 MME MMP1 MMP11 MMP13 MMP14 MMP2 MMP3 MMP7 MMP9 MSN MST1R MTA1 MTDH MUC1 MYC NEDD9 NOTCH1 NTRK2 PCNA PDGFRA PDPN PIK3CA PKM PLAU PLAUR POSTN PRKCI PROM1 PSCA PTGS2 PTHLH PTK2 PTP4A3 PTTG1 PXN RAB25 RAC1 RELA RHOC ROCK1 S100A4 SATB1 SDCBP SELE SELP SLC2A1 SNAI1 SNAI2 SNCG SOX4 SPARC SPP1 SRC STAT3 STMN1 TERT TGFBI TGM2 TIMP1 TMPRSS4 TNFSF11 TYMP VCAN VEGFA VEGFC VEGFD VIM WASF3 YAP1 ZEB1 ZEB2
Column: Table_1.xlsx-Table_S1-Unnamed_11
Caption: Atlas (CGGA, http://www.cgga.org.cn/) websites. A summary description of included scRNA-seq datasets is provided in **Supplementary Table S2**  Click here for additional data file

Genes (88): ABL1 ADK AGER ASCL1 ASPM BAX BCL2 BMP10 BMPR1A BMPR2 BUB1B CCL5 CCNA2 CCNB1 CCND1 CD24 CD34 CD40 CD40LG CD74 CD86 CDC20 CDK1 CTC1 CX3CL1 CYBA DCT DISC1 DLGAP5 DOCK7 EBI3 ESR1 FGF7 FGF9 FGFR1 FZD3 GINS1 HIF1A HMGB1 HMGB2 ID2 ID4 IGF1 IGFBP2 IL13 IL18 IL2 IL23A IL4 IRS2 KIF14 LEF1 LHX5 MED1 MELK MIF MKI67 MYC NRARP NUMBL OSR1 PDGFB PRKD1 PTPRC RACGAP1 RIPK2 SEMA5A SLAMF1 SMO STAT1 STAT5B SYK TBX1 TEK TK1 TLR4 TNFRSF4 TNFSF4 TNFSF9 TOP2A TP63 VEGFA WNT1 WNT2 WNT3A WNT7A XBP1 ZNF335
Column: Table_1.xlsx-Table_S1-Unnamed_12
Caption: Atlas (CGGA, http://www.cgga.org.cn/) websites. A summary description of included scRNA-seq datasets is provided in **Supplementary Table S2**  Click here for additional data file

Genes (66): ALOX5 ANXA5 AREG CCL19 CCL20 CCL8 CREM CRHBP CXCL1 CXCL10 CXCL11 CXCL13 CXCL2 CXCL3 CXCL5 CXCL6 CXCL8 CYTIP EMP1 EVI2A FNBP1 FXR1 GBP2 GLIPR1 GUCY1A1 H1-0 H2AC6 H2BC12 H2BC21 HBB HLX IL18R1 IL1B INHBA JUN MAFF MLLT3 MPZL2 NFAT5 NR4A2 NRIP1 OPTN PCDH9 PMCH PPFIBP1 PTGS2 PTPRC RBPMS RGS1 RHAG SERPINB2 SPTBN1 SVIL TCF7L2 TFPI TGFB1I1 TM4SF1 TNFSF10 TNFSF4 TPBG TPSB2 TRA2A TRA2B TSPAN31 VNN1 ZBTB10
Column: Table_1.xlsx-Table_S1-Unnamed_13
Caption: Atlas (CGGA, http://www.cgga.org.cn/) websites. A summary description of included scRNA-seq datasets is provided in **Supplementary Table S2**  Click here for additional data file

Genes (162): ABCG2 AFMID AFP ALDH1A1 ALDH1A3 ANPEP APC AQP1 ASCL1 ASCL2 AXIN2 AZGP1 BAZ2B BMI1 BOC C6orf62 CA2 CAMK2N1 CCL5 CCND2 CD200 CD24 CD33 CD38 CD44 CDCA7 CDK6 CEBPA CFTR CHD7 CORO1C CRIPTO CXCL2 DBX1 DBX2 DNER DNMT3A DPP4 EBF1 EEF1A1 EGFR EIF4B EMX1 EMX2 ENG EPHB2 ETS2 ETV1 EVI2A EZH2 FABP7 FBLIM1 FBXO27 FERMT1 FOXA2 FOXA3 FOXG1 GATA1 GATA2 GATA3 GATA4 GFAP GFI1 GLI1 GPC3 GPM6A GPSM2 GPX2 H3-3B HACD3 HAPLN1 HEPN1 HES1 HNRNPH1 HNRNPL HOPX ICAM1 IDH1 IKZF1 IRX3 ITGAM KDR KIT KLK10 KRT14 LATS2 LGR5 LRATD1 LRIG1 LY6D LYZ MBOAT1 MESP1 MESP2 MET METTL3 MLLT10 MME MYB MYC NANOG NCAM1 NEK5 NELL2 NFE2 NFIA NFIB NKX2-5 NODAL NT5E OLFM4 OPHN1 ORC6 PABPC1 PAX6 POU5F1 PROM1 PTK7 PTMA PTPRC PTPRG PTPRO PTPRS PTPRZ1 QPCTL RAB42 RBM6 RGMB RNF43 RUNX1 SET SLC12A2 SMAD2 SMOC2 SOX1 SOX11 SOX17 SOX2 SOX3 SOX4 SOX9 SPDYE1 SPDYE5 SPHKAP SRGAP2C STMN1 STMN2 TAL1 TATDN3 TCF12 TCF4 TFDP2 TFRC THY1 TIPE1 TOX3 TRA2A TSPAN6 UGT8 VEGFA ZBTB8A ZNF793
Column: Table_1.xlsx-Table_S1-Unnamed_14
Caption: Atlas (CGGA, http://www.cgga.org.cn/) websites. A summary description of included scRNA-seq datasets is provided in **Supplementary Table S2**  Click here for additional data file

Genes (60): ABCC1 ACACA ACO1 ACSF2 ACSL3 ACSL4 AIFM2 AKR1C1 AKR1C2 AKR1C3 ALOX12 ALOX15 ALOX5 ATP5MC3 CARS1 CBS CD44 CHAC1 CISD1 CRYAB CS DPP4 EMC2 FADS2 FANCD2 FDFT1 FTH1 G6PD GCLC GCLM GLS2 GOT1 GPX4 GSS HMGCR HMOX1 HSBP1 HSPB1 IREB2 KEAP1 LPCAT3 MT1G NCOA4 NFE2L2 NFS1 NOX1 NQO1 PEBP1 PGD PHKG2 PTGS2 RPL8 SAT1 SLC1A5 SLC7A11 SQLE STEAP3 TFRC TP53 ZEB1
Column: Table_1.xlsx-Table_S1-Unnamed_15
Caption: Atlas (CGGA, http://www.cgga.org.cn/) websites. A summary description of included scRNA-seq datasets is provided in **Supplementary Table S2**  Click here for additional data file

Genes (24): AIM2 APIP CASP1 CASP3 CASP4 CASP8 DHX9 FOXO3 GSDMA GSDMB GSDMC GSDMD GSDME GZMA GZMB IL18 IL1B NAIP NLRC4 NLRP1 NLRP3 NLRP9 PYCARD ZBP1
Column: Table_1.xlsx-Table_S1-Unnamed_16
Caption: Atlas (CGGA, http://www.cgga.org.cn/) websites. A summary description of included scRNA-seq datasets is provided in **Supplementary Table S2**  Click here for additional data file

Genes (36): ALKBH5 CBLL1 CD274 CD80 CD86 CTLA4 ELAVL1 FMR1 FTO HAVCR2 HNRNPA2B1 HNRNPC IGF2BP1 IGF2BP2 IGF2BP3 LAG3 LGALS9 LRPPRC METTL14 METTL3 PDCD1 PDCD1LG2 PVR RBM15 RBM15B TIGIT TNFRSF25 TNFSF15 VIRMA WTAP YTHDC1 YTHDC2 YTHDF1 YTHDF2 YTHDF3 ZC3H13
Column: Table_1.xlsx-Table_S3-Unnamed_1
Caption: Atlas (CGGA, http://www.cgga.org.cn/) websites. A summary description of included scRNA-seq datasets is provided in **Supplementary Table S2**  Click here for additional data file

Genes (142): ACYP2 ADD3 AEBP1 AGT AHCYL1 ALDH7A1 ALDOC AP1S2 APOE AQP4 ATP1A2 ATP1B2 BAALC BBS2 BRI3 C11orf96 C1orf122 CALD1 CD44 CD59 CDS2 CEBPD CETN2 CLU CNN3 COPS9 CPE CRYAB CSPG5 CSRP2 CST3 CTNND2 CYSTM1 DCLK1 DCLK2 DDR1 DKK3 DST DTNA ECI2 EDNRB EFEMP1 EMP1 EMP3 F3 FADS2 FAM107A FLNA GADD45B GAP43 GATM GFAP GJA1 GPC1 HCFC1R1 HEPACAM HES1 HEY1 HOPX HSPB1 ID3 ID4 IFI27L2 IGFBP5 IRS2 ITGB8 ITM2C LHFPL6 LIFR LRIG1 LRRC8A LTBP3 LYPD1 MACF1 MAP1B MAP1LC3A MAP4 MBP METRN MLC1 MSI2 MT1E MT1F MT1M MT1X MT3 MTLN NDRG2 NDRG4 NES NFIA NLRP1 NMB NTRK2 NUDT4 NUPR1 OCIAD2 PBX1 PCDH9 PCSK1N PDE4DIP PEA15 PINK1 PLAAT4 PON2 PSAT1 RAB13 RASSF4 RDX RFX4 RGMA RHOBTB3 RND2 RPL22L1 S100A10 S100A13 S100A16 S100A6 SDC3 SEC61G SLC1A2 SLC1A3 SMIM29 SMOX SOX2 SOX9 SPARC SPARCL1 SPTBN1 STMP1 THRA TIMP2 TIMP3 TMT1A TOMM7 TSC22D4 TTYH1 UBE2H VAMP5 WLS ZFP36L1 ZFP36L2
Column: Table_1.xlsx-Table_S4-Supplementary_Table_S4_Differentially_expressed_genes_for_7_cell_types_and_functional_annotation
Caption: Atlas (CGGA, http://www.cgga.org.cn/) websites. A summary description of included scRNA-seq datasets is provided in **Supplementary Table S2**  Click here for additional data file

Genes (732): ABI2 ACP1 ACTG1 AKAP9 ALDOA ANAPC11 ANP32B AP2M1 APEX1 APP ARF1 ARF4 ARL2BP ARL3 ARL6IP1 ARPC1A ARPP19 ATP5F1A ATP5F1B ATP5F1C ATP5F1D ATP5IF1 ATP5MC1 ATP5MC3 ATP5ME ATP5MF ATP5MJ ATP5MK ATP5PB ATP5PD ATP5PF ATP5PO ATP6V0E2 ATXN10 AURKAIP1 BAALC BANF1 BCAN BCHE BEX1 BEX2 BEX3 BEX4 BMERB1 BRK1 BSG BTF3 BTF3L4 BTG3 BUD23 BUD31 BZW1 C11orf58 C12orf57 C19orf53 C1QBP C8orf33 CACYBP CADM2 CADM4 CALM1 CALM3 CALU CAMLG CAMTA1 CBR1 CBX3 CBX5 CCDC124 CCDC167 CCDC88A CCND2 CCNI CCT2 CCT3 CCT4 CCT5 CCT6A CCT7 CCT8 CDC50A CDH2 CDK4 CDK6 CHCHD2 CHI3L1 CHLSN CHMP2A CHMP5 CIAO2B CIRBP CKB CKS2 CLIC4 CLNS1A CMC2 CNBP CNPY2 CNRIP1 COPS6 COPS8 COX20 COX4I1 COX5A COX5B COX6A1 COX6B1 COX6C COX7A2 COX7B COX7C COX8A COXFA4 CRIP2 CSNK1A1 CSNK1E CSNK2A1 CSNK2B CSPG5 CUTA CWC15 CYC1 CYCS DAD1 DBI DCTN2 DCTN3 DCXR DDT DDX1 DDX18 DECR1 DEK DGUOK DHPS DHX36 DHX9 DNAJB11 DNAJC19 DNAJC8 DNER DPM3 DPY30 DPYSL3 DRAP1 DSEL DSTN DTD1 DUT DYNC1I2 DYNC1LI2 DYNLL1 DYNLL2 DYNLRB1 DYNLT1 ECH1 EDF1 EEF1A1 EEF1D EEF2 EGFR EGR1 EID1 EIF1AX EIF1B EIF2S2 EIF3D EIF3E EIF3F EIF3H EIF3I EIF3M EIF4A2 EIF4H EIF5A EIF6 ELOB ELOC ENO1 ENO2 EPN2 ERGIC3 ERH ESD ETV1 EWSR1 FABP7 FAM133B FAM32A FAM3C FBL FDPS FEZ1 FHL1 FIS1 FKBP1A FKBP3 FUNDC2 FUS FXYD6 FYN GADD45A GADD45GIP1 GAP43 GAPDH GCSH GDI1 GDI2 GLO1 GNAS GNB1 GNB2 GOLIM4 GPBP1 GPI GPM6A GPM6B GRHPR GSTP1 GTF2A2 GTF3C6 H1-10 H2AZ1 H2AZ2 H3-3A HDAC2 HES6 HIGD2A HIKESHI HINT1 HM13 HMGB1 HMGB2 HMGN1 HMGN2 HMGN3 HNRNPA0 HNRNPA1 HNRNPA2B1 HNRNPA3 HNRNPAB HNRNPC HNRNPD HNRNPH1 HNRNPH3 HNRNPK HNRNPL HNRNPM HNRNPR HNRNPUL1 HP1BP3 HSBP1 HSD17B10 HSPA8 HSPA9 HSPD1 HSPE1 IGFBP2 IGFBP5 ILF2 ILF3 IP6K2 ITGB8 JPT1 KDELR2 KHDRBS1 KHDRBS3 KPNB1 KRT10 LAPTM4B LDHB LIMA1 LMO4 LSAMP LSM2 LSM3 LSM4 LSM5 LSM7 LTAP1 LUC7L3 MACROH2A1 MAD2L2 MAGED1 MAGED2 MAGEF1 MALSU1 MAP1B MAP2 MAPT MARCKS MARCKSL1 MCRIP1 MDH1 MDH2 MDK MEA1 METAP2 METTL26 METTL9 MFF MICOS10 MIDN MIEN1 MLF2 MLLT11 MORF4L1 MORF4L2 MRFAP1 MRPL14 MRPL18 MRPL20 MRPL21 MRPL33 MRPL41 MRPL51 MRPL52 MRPL55 MRPS18C MRPS21 MRPS26 MRPS33 MRPS34 MRPS7 MT3 MTCH2 MYL6B MZT2A MZT2B NAA38 NAP1L4 NASP NAXE NCAM1 NCBP2 NDFIP1 NDUFA1 NDUFA10 NDUFA11 NDUFA12 NDUFA13 NDUFA3 NDUFA5 NDUFA6 NDUFA8 NDUFAB1 NDUFAF3 NDUFAF8 NDUFB10 NDUFB11 NDUFB2 NDUFB3 NDUFB4 NDUFB5 NDUFB6 NDUFB7 NDUFB8 NDUFB9 NDUFC1 NDUFC2 NDUFS2 NDUFS3 NDUFS4 NDUFS5 NDUFS6 NDUFS7 NDUFS8 NDUFV1 NDUFV2 NDUFV3 NEDD8 NES NFIA NFIB NFIX NHP2 NIPSNAP2 NME1 NME4 NONO NOP10 NOP56 NOVA1 NPDC1 NPM1 NRCAM NUCKS1 NUCLEOLIN NUDC NUDT1 NUTF2 OCIAD1 ODC1 OLIG1 OLIG2 ORMDL1 OST4 PA2G4 PAFAH1B1 PAFAH1B3 PAIP2 PARK7 PARP1 PCMT1 PCNP PCSK1N PDAP1 PDCD5 PDCD6 PDIA4 PDIA6 PFDN2 PFDN4 PFN2 PGAM1 PGRMC1 PHB1 PHB2 PHLDA1 PHPT1 PIN1 PNKD POLD2 POLR2E POLR2G POLR2I POLR2J POLR2J3 POLR2K PPA1 PPDPF PPIA PPIB PPM1G PPP1CC PPP1R14B PPP2CA PPP2R1A PRAF2 PRDX2 PRDX4 PRDX5 PRELID1 PRMT1 PRMT2 PRPF6 PSIP1 PSMA2 PSMA3 PSMA4 PSMA7 PSMB1 PSMB2 PSMB3 PSMB4 PSMB5 PSMB6 PSMB7 PSMC1 PSMC3 PSMC5 PSMD11 PSMD13 PSMD14 PSMD2 PSMD3 PSMD4 PSMD7 PSMD8 PTMA PTMS PTN PTOV1 PTPRS PTPRZ1 PTTG1 PUF60 RAB11B RAB14 RAB2A RAB31 RAB6A RABAC1 RACK1 RAD21 RAD23A RALY RAN RANBP1 RBBP4 RBBP7 RBM42 RBM8A RBMX RBP1 RBPJ RBX1 RCN1 RCN2 RHBDD2 RHEB RHOC RNPS1 RO60 ROMO1 RPA3 RPAIN RPL10A RPL11 RPL12 RPL15 RPL17 RPL18 RPL18A RPL19 RPL22 RPL23 RPL23A RPL24 RPL27 RPL3 RPL35 RPL35A RPL36 RPL37A RPL38 RPL4 RPL5 RPL7 RPL8 RPLP0 RPLP2 RPS11 RPS14 RPS15 RPS16 RPS2 RPS21 RPS24 RPS27L RPS28 RPS3 RPS3A RPS4X RPS5 RPS7 RPS8 RPSA RSF1 RSL1D1 RSL24D1 RSRC2 RTF1 RTL8C RTN3 RUFY3 RWDD1 S100A16 SAP18 SBDS SCAND1 SCARB2 SCD5 SCG3 SCRG1 SDF4 SDHB SEC11C SEC13 SEC61A1 SEC61B SEC61G SELENOW SERBP1 SERPINE2 SET SETD5 SF3B2 SF3B5 SFPQ SGCB SIRT2 SIVA1 SKA2 SKP1 SLC22A17 SLC25A4 SLC25A5 SLIRP SMARCA5 SMIM26 SNF8 SNRNP27 SNRPB SNRPB2 SNRPC SNRPD1 SNRPD2 SNRPD3 SNRPE SNRPF SNRPG SOD1 SON SOX11 SOX2 SOX4 SPCS2 SRI SRP9 SRSF1 SRSF11 SRSF6 SRSF9 SSB SSBP1 SSR2 SSR4 SSRP1 ST13 STARD3NL STMN1 STMN4 STRAP SUB1 SUCLG1 SUMF2 SUMO1 SUMO2 SYF2 SYNCRIP SYT11 TAF7 TAOK3 TARDBP TAX1BP1 TBCA TBCB TCEA1 TCEA2 TCEAL2 TCEAL4 TCEAL9 TCF12 TCF25 TCF4 TCP1 TERF2IP TIMM13 TIMM8B TLE5 TMCO1 TMED2 TMED4 TMEM147 TMEM14B TMEM160 TMEM167A TMX2 TOMM20 TOMM22 TOP2B TPI1 TRA2A TRA2B TRIM9 TRIO TRIR TRMT112 TSC22D1 TSPAN3 TSPAN7 TTC3 TUBA1A TUBB TUBB2A TUBB2B TUBB4B TUFM TXN TXN2 TXNDC17 TXNL1 TXNL4A UBB UBE2D2 UBE2E1 UBE2E3 UBE2I UBE2L3 UBE2N UBE2S UBE2V2 UBL5 UBXN1 UCHL1 UFC1 UPF3A UQCR10 UQCR11 UQCRC1 UQCRC2 UQCRFS1 UQCRH UQCRQ USP11 USP22 UXT VAMP2 VBP1 VCAN VDAC1 VDAC2 VDAC3 VIM VKORC1 VPS28 WDR83OS WSB1 XRCC5 XRCC6 YBX1 YIPF3 YWHAB YWHAE YWHAG YWHAQ YWHAZ ZBED11 ZCRB1 ZNF428 ZNHIT1
Column: Table_1.xlsx-Table_S4-Unnamed_3
Caption: Atlas (CGGA, http://www.cgga.org.cn/) websites. A summary description of included scRNA-seq datasets is provided in **Supplementary Table S2**  Click here for additional data file

Genes (184): A2M ABLIM1 ACTN1 ACTN4 ANXA1 ANXA2 AP2S1 APCDD1 APLP2 APOLD1 APP ARF6 ARHGEF12 ATP1A2 BGN BTG1 C11orf96 C1orf54 CA2 CALD1 CAPNS1 CAVIN1 CCDC50 CCDC85B CD151 CD320 CD59 CDH11 CITED2 CLIC1 COL4A1 COL4A2 COL6A1 CRIP2 CSRP2 CTNNB1 CYB5R3 CYBA CYSTM1 DKK3 DNAJC15 ECE1 EIF4EBP2 EMP1 ENG ENTPD1 ETS1 F2R FILIP1L FKBP1A FLNA FN1 FSCN1 FSTL1 GJA1 GLRX5 GMFG GNAI2 H2AJ HES1 HES4 HYAL2 ID3 IFI27 IFI6 IFITM2 IFITM3 IGFBP7 IL6ST INSR IQGAP1 ISG15 ITGB1 ITPRID2 IVNS1ABP JAG1 JAK1 KLF2 KLF9 KTN1 LAMC1 LAMP1 LAPTM4A LEPROT LGALS1 LHFPL6 LMNA LMO2 MACF1 MEF2C MFGE8 MFSD2A MGLL MGP MGST2 MGST3 MLEC MPRIP MSN MTUS1 MXD4 MYADM MYH9 MYL12A MYL12B MYO10 NECTIN2 NID1 OLFML3 PAM PCOLCE PDGFRB PDXK PECAM1 PFN1 PICALM PINK1 PKIG PLOD1 PLS3 PMEPA1 PODXL POMP PPP1R14A PRXL2A PTEN PTP4A3 RAB13 RAMP2 RBM17 REEP3 RHOB RNF145 RPS23 RSU1 S100A16 SAMM50 SEC14L1 SELENOM SERF2 SERPINH1 SHC1 SLC12A2 SLC2A1 SLC2A3 SLC38A2 SLC39A10 SLC3A2 SLC7A1 SLC7A5 SORT1 SPARC SPARCL1 SPATS2L SPCS3 SPRY1 SPTBN1 SSRP1 STOM TACC1 TAGLN TAGLN2 TAX1BP3 TCN2 TGFB1 TGFBR2 THY1 TIMP1 TIMP3 TJP1 TLN1 TM9SF3 TMSB10 TPM1 TPM2 TPM4 UACA UBE2J1 VAMP5 VASP VWA1 WASF2 WWTR1 YWHAH
Column: Table_1.xlsx-Table_S4-Unnamed_6
Caption: Atlas (CGGA, http://www.cgga.org.cn/) websites. A summary description of included scRNA-seq datasets is provided in **Supplementary Table S2**  Click here for additional data file

Paper: PMC9086907 (part 1 of 3)
